Paper: PMC10149950
Gene lists read by software from the paper's tables and supplementary files (Rummagene). Names were converted to human gene symbols, whatever the organism studied; row order is not kept.

Column: fimmu-14-1120670.nxml--Characteristics
Caption: then constructed based on the expression of five MMRGs using multivariate Cox regression ( **Table 2**)  Cox regression to prognosis MMRGs associated with OS in TCGA-LAMLHazard ratio (95% CI)ECHS1NDUFA1NDUFS2SDHASUCLG1
Genes (5): ECHS1, NDUFA1, NDUFS2, SDHA, SUCLG1

Column: Table_1.docx-1-Mitochondrial_metabolism-related_genes
Caption: and clinical data (29). The baseline information of the included patients is summarized in **Table S1**  Click here for additional data file
Genes (9): ACAD9, BCS1L, BOLA3, COX10, COX15, DGUOK, ECHS1, ETHE1, FBXL4

Column: Table_1.docx-1-Mitochondrial_metabolism-related_genes_1
Caption: and clinical data (29). The baseline information of the included patients is summarized in **Table S1**  Click here for additional data file
Genes (9): FOXRED1, LIAS, MPV17, MT-ATP6, MT-CO2, MT-CO3, MT-CYB, MT-ND1, MTFMT

Column: Table_1.docx-1-Mitochondrial_metabolism-related_genes_2
Caption: and clinical data (29). The baseline information of the included patients is summarized in **Table S1**  Click here for additional data file
Genes (8): MT-ND2, MT-ND3, MT-ND4, MT-ND5, MT-ND6, NDUFA1, NDUFA13, NDUFAF5

Column: Table_1.docx-1-Mitochondrial_metabolism-related_genes_3
Caption: and clinical data (29). The baseline information of the included patients is summarized in **Table S1**  Click here for additional data file
Genes (8): NDUFAF6, NDUFS1, NDUFS2, NDUFS4, NDUFS7, NDUFS8, NDUFV1, NFU1

Column: Table_1.docx-1-Mitochondrial_metabolism-related_genes_4
Caption: and clinical data (29). The baseline information of the included patients is summarized in **Table S1**  Click here for additional data file
Genes (8): POLG, POLG2, SCO1, SCO2, SDHA, SDHD, SLC25A4, SUCLA2

Column: Table_1.docx-1-Mitochondrial_metabolism-related_genes_5
Caption: and clinical data (29). The baseline information of the included patients is summarized in **Table S1**  Click here for additional data file
Genes (8): SUCLG1, SURF1, TACO1, TIMM8A, TMEM70, TRIT1, TTC19, TWNK

Column: Table_1.docx-2-immune-related_genes
Caption: and clinical data (29). The baseline information of the included patients is summarized in **Table S1**  Click here for additional data file
Genes (14): ACP5, ATM, CTLA4, FOXP3, IFNG, IL10, IL6, MYD88, PLCG2, RAG1, RAG2, STAT5B, SYK, TNF

Column: Table_1.docx-2-immune-related_genes_1
Caption: and clinical data (29). The baseline information of the included patients is summarized in **Table S1**  Click here for additional data file
Genes (13): CD27, CD4, HLA-DRB1, IKBKG, IL2, IL2RA, JAK1, RIPK1, STAT1, TCIRG1, TLR2, TLR4, TNFRSF13B

Column: Table_1.docx-2-DNA_repair_genes
Caption: and clinical data (29). The baseline information of the included patients is summarized in **Table S1**  Click here for additional data file
Genes (10): ATM, BRCA1, CHEK2, ERCC1, FANCC, FANCF, FANCL, FEN1, MBD4, MGMT

Column: Table_1.docx-2-DNA_repair_genes_1
Caption: and clinical data (29). The baseline information of the included patients is summarized in **Table S1**  Click here for additional data file
Genes (10): MLH1, MSH2, MSH3, MSH6, OGG1, RAD23A, TDG, WRN, XPC, XRCC5

Column: Table_1.docx-4-Characteristics
Caption: and clinical data (29). The baseline information of the included patients is summarized in **Table S1**  Click here for additional data file
Genes (17): BCS1L, COX10, DGUOK, ECHS1, ETHE1, MPV17, NDUFA1, NDUFA13, NDUFS2, NDUFS7, NDUFV1, POLG, SDHA, SUCLG1, SURF1, TACO1, TIMM8A

Column: Table_1.docx-9-RBP
Caption: and clinical data (29). The baseline information of the included patients is summarized in **Table S1**  Click here for additional data file
Genes (34): ADAR, AUH, BCCIP, BUD13, CSTF2T, DGCR8, EWSR1, FAM120A, FBL, FUS, GTF2F1, HNRNPA1, HNRNPK, HNRNPL, HNRNPUL1, IGF2BP1, IGF2BP2, IGF2BP3, LARP7, LIN28A, LIN28B, MBNL2, NOP58, PCBP2, PRPF8, RBFOX2, SF3A3, SF3B4, SMNDC1, SND1, SRSF1, SRSF10, SRSF7, SRSF9

Column: Table_1.docx-9-mRNA_1
Caption: and clinical data (29). The baseline information of the included patients is summarized in **Table S1**  Click here for additional data file
Genes (7): CD74, HK3, HLA-DRB1, HLA-DRB5, LILRB2, S100A8, S100A9

Column: Table_1.docx-9-RBP_1
Caption: and clinical data (29). The baseline information of the included patients is summarized in **Table S1**  Click here for additional data file
Genes (20): ADAR, DGCR8, EIF4A3, FUS, HNRNPA1, HNRNPL, IGF2BP2, IGF2BP3, MOV10, NOP58, RBM10, SRSF1, SRSF3, TAF15, TARDBP, TIA1, TRA2A, U2AF1, U2AF2, YTHDC1
